Paper: PMC5701090
Gene lists read by software from the paper's tables and supplementary files (Rummagene). Names were converted to human gene symbols, whatever the organism studied; row order is not kept.

Column: onc2017256x1.docx-5-Gene
Caption: Click here for additional data file
Genes (97): ABCD3, ABCE1, ABHD12B, ACOXL, ACTR10, ADGRA3, ANKRD17, ARID1B, ARL13B, ATG3, ATM, ATP6V0E1, CATSPER2, CBS, CCDC88A, CD163L1, CDH16, CDK5RAP1, CDS1, CFAP74, CHTOP, CNOT4, COL17A1, CPE, CYRIB, DDX20, DNAJC13, DOCK7, ESAM, EVC, FAM241A, FBXO15, FGD6, FRMD7, FUBP3, GUF1, GUSB, HAVCR2, HSPH1, IMPG1, INTU, ITSN2, KCNH5, KCTD20, KIF1B, KLHL3, LAMP1, LDHB, LIN7A, LNX2, MANEA, MAP7, MYCBP2, MYH15, NAB1, NBPF1, NCOR1, NEDD1, NEO1, NMD3, NPAT, NRP1, NUFIP1, OFD1, PCK2, PKHD1L1, PPP1R21, PRPF18, PSME3, RBM5, REL, RFC4, SLC44A4, SLC71A1, SNRNP48, SNX25, SNX29, SNX9, SSX2, SSX3, SUCO, SUDS3, TBC1D7, TEKT5, TFDP3, TMIE, TNPO1, TOM1, TPR, TSHR, TUT4, UBXN7, VAV1, VPS35L, WDR59, WIPI2, XAGE3

Column: onc2017256x1.docx-6-Gene
Caption: Click here for additional data file
Genes (126): ADAM2, ADAMTSL3, ADCYAP1R1, AKT3, ANAPC7, ANLN, ARHGAP6, ASCC3, ATL1, ATP6V0A4, BEND2, BRD8, BRMS1L, CAB39L, CACNA2D1, CADM1, CBL, CDC16, CDS2, CEP112, CEP120, CFAP44, COL9A1, COQ10B, CORIN, CPOX, CRISP1, CRNKL1, CUL1, DCK, DDX60, DGKD, DHX36, DHX40, DICER1, DIP2B, DNAH3, DNAJC13, EBF1, EIF3A, ELMOD2, ENAH, ERMP1, F5, FAM117B, FANCI, FBXW10B, FGFR2, FXR1, GCFC2, GCNA, GLUD1, GTPBP8, HAL, HEATR1, HERC4, HSP90AA1, HYDIN, ICA1L, IDE, IFT38, KAT7, KDM1A, KMT2A, KPNA2, KRR1, LPIN2, MICALL1, MME, MPPED2, MT1X, MTBP, MTMR11, NCOA7, NPC1, NSUN5, NUAK1, NUP54, NXF1, OXR1, PCYT1A, PDCD6IP, PDGFRA, PDPR, PIAS2, PIK3C2A, POLQ, POLR3GL, POP4, PPP4R3A, PTPN22, RAB2B, RASA1, RBM6, RDX, RNGTT, RPL30, SAR1B, SEC31B, SEMA3E, SGPP2, SLC13A1, SLC1A3, SLC25A13, SPOPL, STC1, STRC, SYCP2, SYT10, TBP, TLN2, TMC3, TMEM132D, TNIK, TNKS2, TRG, TRIM25, TRIM49, TRIML1, TTF2, UHRF1, WRN, WWC3, ZNF431, ZNF609, ZNF626

Column: onc2017256x1.docx-7-Gene_Repeat_ID
Caption: Click here for additional data file
Genes (32): AK9, AMD1, CCSER1, CDC42BPA, CDCA2, CEMIP2, DCP2, DPEP3, EHD2, ELAC2, GCA, KANK2, KAT6B, KCNA1, KIT, KLHL17, LPL, MAML3, MPRIP, NFAT5, NIBAN2, PLXNA1, PPM1E, PPP1R21, SATB1, SMPD1, TBX5, TSC1, USP19, WFIKKN2, YTHDC1, ZNF212

Column: onc2017256x1.docx-7-Gene_Repeat_ID_1
Caption: Click here for additional data file
Genes (31): AK9, AMD1, CA10, CCSER1, CDCA2, CELF4, CEMIP2, DPEP3, EHD2, ELAC2, GATM, GCG, LIN28A, LPL, MAML3, MPRIP, NFAT5, NIBAN2, PHLDA1, PPM1E, PPP1R21, SATB1, SYNPO, TBX5, THAP11, TSC1, USP19, VSTM4, WFIKKN2, YTHDC1, ZNF212

Column: onc2017256x1.docx-10-Gene_A
Caption: Click here for additional data file
Genes (5): ARID1B, ATG3, FUBP3, PPP1R21, REL

Column: onc2017256x1.docx-10-Gene_B
Caption: Click here for additional data file
Genes (7): ARID1B, ARL13B, CCDC88A, CNOT4, IMPG1, PRPF18, REL

Column: onc2017256a.nxml--Gene
Caption: loci, 137 loci were reliably genotyped in both sample groups. Among these, 8 loci (**Table 1**)  MST loci that can precisely differentiate between the lung cancer samples and non-tumor samplesRELARID1BIMPG1ARL13BATG3FAM49BFUBP3CNOT4KLRAQ1CCDC88AHSPH1HERC2P3PRPF18ICA1LCDC16NUAK1CPOXHYDINDGKDRASA1STC1
Genes (20): ARID1B, ARL13B, ATG3, CCDC88A, CDC16, CNOT4, CPOX, CYRIB, DGKD, FUBP3, HSPH1, HYDIN, ICA1L, IMPG1, NUAK1, PPP1R21, PRPF18, RASA1, REL, STC1
